Paper: PMC3783168 (part 2 of 2)
Gene lists read by software from the paper's tables and supplementary files (Rummagene). Names were converted to human gene symbols, whatever the organism studied; row order is not kept.

Column: supp_gkt585_nar-00881-a-2013-File010.xlsx-Human_data-Name_2
Caption: Supplementary Data
Genes (1196): AARSD1, ABCA5, ABCC10, ABCC11, ABCC2, ABCD4, ABCG1, ABHD11, ABHD4, ABTB1, ACACB, ACADSB, ACOT8, ACSL6, ACTG2, ACTMAP, ACTR1A, ACVR1C, ADAM10, ADAM32, ADAMTS15, ADAMTS16, ADAMTS20, ADAMTSL4, ADAP2, ADGRE2, ADHFE1, ADPRHL1, ADPRM, ADPRS, ADRA1B, AGAP4, AGO4, AHR, AIFM2, ALAD, ALDH3B1, ALDH5A1, ALG12, ALKBH3, ALPK1, ALPK3, ALS2, ALS2CL, AMD1, AMER1, ANKMY1, ANKRD1, ANKRD13D, ANKRD36B, ANKS3, ANTXR2, ANXA4, AOC2, AOC3, AOX1, AP5Z1, APBB2, APH1B, APOL2, ARFGAP2, ARFIP2, ARFRP1, ARHGAP22, ARHGAP35, ARHGDIG, ARID4B, ARID5B, ARL1, ARL16, ARL4C, ARMH3, ARPP19, ARRDC2, ART5, ASB8, ASB9, ASIC3, ASNS, ASPHD2, ASPNAT, ATF3, ATF4, ATG10, ATG4B, ATOSA, ATP1B2, ATP6V0A2, ATP6V0A4, ATP7B, ATP8B4, ATPAF1, AXIN2, B3GNT4, B3GNT5, B4GALT5, BAG4, BANK1, BATF3, BBOF1, BBS4, BCAN, BCL2L13, BEGAIN, BEND4, BET1L, BIK, BMP1, BMP7, BRAP, BRD9, BRF2, BTN3A1, BTN3A2, BTN3A3, C12orf75, C19orf12, C19orf25, C1S, C1orf162, C1orf50, C1orf54, C20orf96, C2CD3, C2orf15, C3orf62, C4orf46, C6orf120, CA13, CA3, CACNA2D2, CACNA2D3, CACNB1, CACNB4, CACTIN, CALHM2, CALML4, CAMTA1, CAMTA2, CAP2, CAPN3, CARD8, CARS1, CBFB, CBX2, CCDC137, CCDC142, CCDC163, CCDC18, CCDC191, CCDC3, CCDC34, CCDC40, CCDC57, CCDC7, CCDC81, CCDC92, CCL20, CCL25, CCNA1, CCNB1IP1, CCNJL, CCSAP, CDA, CDADC1, CDCA2, CDCP1, CDH8, CDHR3, CDK5R1, CDKN2AIP, CDNF, CDS1, CEACAM19, CELF4, CELSR2, CEMP1, CENATAC, CENPS-CORT, CEP162, CEP192, CEP63, CEP89, CERK, CERS4, CES2, CFAP119, CFAP57, CHID1, CHM, CHRNA3, CHRNA7, CHRNB4, CITED2, CLBA1, CLCA2, CLDN15, CLDN3, CLDN7, CLGN, CLSTN3, CLTCL1, CMKLR2, CMTM4, CMTR1, CNOT4, CNTN1, CNTNAP1, CNTROB, COCH, COL25A1, COL5A1, COL8A2, COLQ, COMMD10, COQ4, COQ8B, CORO2B, CORO6, COX19, CPLANE1, CPNE3, CPOX, CRCP, CRIM1, CRISPLD2, CROT, CRYBB2, CSAD, CT55, CTC1, CTRL, CTSK, CUL7, CUTC, CUZD1, CXCL14, CYB561, CYB5A, CYB5R1, CYFIP2, CYRIA, CYTH3, D2HGDH, DACT3, DAGLB, DBF4B, DCAF4L1, DCAKD, DCLRE1C, DCP2, DCUN1D1, DCUN1D2, DDAH1, DDIT3, DDIT4L, DDN, DDR2, DDX49, DDX60L, DEDD2, DEF6, DENND5A, DEPDC5, DES, DESI2, DHDDS, DIDO1, DIO2, DIRAS1, DISP1, DIXDC1, DLG2, DLL1, DLX4, DLX6, DNAH1, DNAH11, DNAH14, DNAH5, DNAJB2, DNAJC12, DNASE1, DNHD1, DOC2A, DOCK7, DOK3, DPH7, DPM2, DRC3, DRC4, DRC9, DRG2, DRICH1, DRP2, DST, DTNB, DUSP15, DYNC1I1, DYRK2, DYRK3, EFCAB6, EFHC1, EFHD1, EGF, EIF2B5, EIF3J, EIF4A2, ELMOD1, ELMOD3, ELOVL3, EMC9, EMID1, EMILIN1, EML6, EMX1, ENO3, ENTPD2, EPB41L1, EPB41L4B, EPCAM, EPGN, EPOP, ERAP2, ERBB3, ERMAP, ERMARD, ERO1A, ERRFI1, ESAM, ESPN, ESR1, ETV4, ETV5, EVC, EXOC5, F2R, F2RL1, FAABTP, FAM131C, FAM149B1, FAM151B, FAM167A, FAM234B, FAM3C, FANK1, FAP, FAS, FAT4, FBF1, FBLIM1, FBN1, FBXL2, FBXL5, FBXO3, FBXO33, FBXO4, FBXO44, FBXW10, FBXW5, FBXW9, FCGRT, FDXR, FGFR1OP2, FHIP2A, FHIP2B, FKBP1B, FKTN, FLACC1, FNDC3A, FNDC8, FOLR1, FOSB, FOXO1, FOXP1, FRA10AC1, FYRD1, FZD4, FZD5, FZD7, FZD9, GABARAPL1, GADD45A, GADD45B, GALK2, GALNT7, GARIN5A, GARNL3, GAS7, GATA6, GATD1, GATD3, GATM, GBA2, GBP1, GCH1, GCNT3, GDA, GFOD1, GIPR, GJB2, GLB1L3, GLCE, GLIPR1, GLIS3, GMPR, GNAZ, GNB3, GNB5, GNG12, GNG4, GNPTG, GORASP1, GOSR2, GPAT2, GPATCH3, GPCPD1, GPD1L, GPR135, GPR137B, GPR160, GPR3, GPR63, GPRC5D, GPT2, GRIK2, GSKIP, GUF1, H2AC6, H2AJ, H2BC15, H4C8, HAPLN3, HAS2, HAUS2, HBA1, HCLS1, HDAC11, HDAC4, HEBP2, HEG1, HESX1, HEYL, HM13, HMGA2, HMGCL, HMGCR, HMGCS1, HOXA13, HOXA2, HOXA3, HOXC5, HPD, HPS4, HRH1, HS3ST3B1, HSBP1, HSF4, HSPB8, HTRA1, IBA57, IDNK, IFIT2, IFRD1, IGFBP1, IGIP, IGLL1, IGSF8, IKBKB, IL10RA, IL11, IL15, IL18BP, IL20RB, IL2RG, IL32, IL6, IL6R, IL7R, INA, ING4, INO80, INPP5K, INSL4, INTS2, IP6K2, IQCB1, IQCH, IQSEC1, IRF3, IRF9, IRGQ, IRS1, IRS2, ISG20, ISM2, ITFG2, ITGA2, ITGA2B, ITGB8, ITGBL1, ITPRIPL2, JAKMIP1, JCAD, JMJD4, JPH3, JUN, KANK3, KANSL2, KANSL3, KATNAL2, KAZALD1, KAZN, KBTBD11, KBTBD6, KCNC3, KCNH2, KCNJ11, KCNK16, KCNMB3, KCNN4, KCNS3, KCTD5, KCTD7, KDM8, KDSR, KIAA0319, KIAA0319L, KIAA1614, KIF27, KIF9, KIFAP3, KLHL18, KLHL3, KLHL5, KLK14, KLK2, KLRG2, KPNA3, KRABD4, KRAS, KRT4, KYAT1, L3HYPDH, LAMC2, LARP1B, LARP6, LAT, LCAT, LCN2, LCP1, LDAF1, LDHAL6B, LEMD2, LEPR, LETMD1, LGALS9, LGI3, LHX9, LIAS, LIN37, LINGO1, LIPH, LMTK1, LNP1, LNPK, LPAR1, LPCAT1, LPIN1, LPXN, LRGUK, LRIG1, LRRC20, LRRC26, LRRC27, LRRC3, LRRC37B, LRRC58, LRRC61, LSMEM1, LTBP1, LTBP3, LTO1, LURAP1L, LYSMD2, LZTR1, MACROD2, MAGEB6, MAN1A2, MANBAL, MANSC1, MAOB, MAP3K1, MAP3K14, MAP3K7CL, MAP4, MAP4K1, MAP6D1, MARVELD3, MAST4, MATN3, MAU2, MBNL1, MCEE, MCOLN3, MDGA1, MECR, MED15, MEGF8, MELTF, MESD, METTL22, MEX3C, MFAP3L, MGARP, MGAT5B, MGP, MIER3, MINAR1, MINDY3, MLH3, MLLT11, MLST8, MLX, MMD, MMP11, MN1, MNX1, MORN1, MORN4, MPPE1, MROH7, MRPS25, MSI2, MSL1, MT1F, MTERF4, MTMR11, MTRFR, MTSS1, MUC20, MVB12B, MVD, MVP, MX1, MXRA8, MYH3, MYNN, MYOCD, MYSM1, MYT1, NAB1, NAGPA, NAPB, NAT9, NBN, NBPF15, NBPF20, NBPF6, NBPF9, NCF2, NCOA7, NDFIP1, NDUFAF7, NECAB3, NEK10, NEK11, NEK8, NEO1, NEURL2, NEXN, NFASC, NFATC2, NFKBIB, NFKBIE, NFKBIZ, NFX1, NGRN, NHLRC3, NINL, NIPAL1, NKX2-2, NKX2-5, NLE1, NLGN3, NLRP1, NME6, NMNAT3, NOD1, NOL3, NOTUM, NPPA, NQO1, NR1I3, NR3C1, NT5C, NT5C1A, NT5E, NTPCR, NUDT13, NUDT18, NUP210, OARD1, OAZ3, ODF2L, OGFOD3, ONECUT1, OPRL1, OSBPL2, OSBPL8, OSGIN1, OSMR, OVGP1, OXNAD1, P2RX4, P2RX6, P2RY14, P3H1, P4HA3, PABIR3, PAFAH2, PANK1, PANK2, PANK4, PAQR6, PAQR7, PAQR9, PARD6G, PARL, PARP1, PARP6, PAX2, PBX4, PBXIP1, PCK1, PCMT1, PCNX2, PCSK7, PCYOX1L, PDE4C, PDE4DIP, PDE6G, PDE9A, PDGFB, PDGFC, PDRG1, PEX16, PEX7, PGAP4, PGBD5, PGF, PHEX, PHLDA1, PHTF1, PHYKPL, PID1, PIK3AP1, PIK3IP1, PILRA, PILRB, PITPNM1, PIWIL4, PLA2G15, PLA2G4C, PLA2G6, PLA2R1, PLD6, PLEKHA3, PLEKHA7, PLEKHJ1, PLEKHM1, PLEKHM2, PLIN1, PLPP3, PLS1, PMEPA1, PMM1, PMS2, PNMA2, PODXL2, POFUT2, POLR1D, POSTN, POU6F1, PPAT, PPCDC, PPFIA3, PPFIBP1, PPIE, PPP1R12B, PPP1R14C, PPP1R1A, PPP1R26, PPP1R3B, PPP1R3F, PPP1R9A, PPP2R5C, PPP5C, PPP6R2, PPTC7, PRDM1, PRDM16, PRELID2, PRH2, PRICKLE1, PRKAB1, PRKAB2, PRKCG, PRKG2, PROZ, PRR7, PSCA, PSG1, PSG11, PSG2, PSG3, PSG4, PSG6, PSG7, PSG9, PSMC3IP, PSTPIP2, PTAFR, PTCD2, PTGER2, PTGER3, PTGS1, PTK2B, PTK6, PTN, PTPRE, PTRH2, PYY, R3HCC1L, R3HDM1, RAB11A, RAB11FIP4, RAB24, RAB25, RAB31, RAB40B, RAB8B, RABEP2, RABL2B, RAD51D, RAI1, RANBP17, RARB, RASGRP3, RASSF1, RASSF8, RBMS1, RBMS3, RBP2, RBPMS, RCBTB2, RCN2, RECK, REEP5, REPS2, RFX2, RHBDD2, RHBDD3, RHBDL2, RHBDL3, RHCE, RHD, RIMS3, RIOK3, RMND1, RMND5A, RNASEH2B, RNASEL, RNF111, RNF112, RNF121, RNF123, RNF128, RNF207, RNF208, ROGDI, ROM1, RPGRIP1L, RPL3, RPS6KA2, RPS6KB2, RRM2, RSPH4A, RTL5, RTN1, RTN4R, RUFY4, RUNX1, RWDD1, RWDD2B, RYR1, S100A13, S100A5, S1PR1, SACS, SALL2, SAMTOR, SAP30BP, SAXO6, SCMH1, SCML2, SCP2, SCYL3, SEMA3B, SEMA4D, SERHL2, SERPINE2, SERPINI1, SETD4, SETDB2, SFXN5, SGPP2, SGSH, SH3YL1, SHARPIN, SHE, SHFL, SHPK, SIAH2, SIDT1, SINHCAF, SIRT1, SIRT7, SKAP2, SLC11A2, SLC12A4, SLC16A9, SLC19A2, SLC1A4, SLC22A1, SLC22A15, SLC25A18, SLC25A41, SLC29A2, SLC30A3, SLC35A2, SLC35B3, SLC39A13, SLC45A3, SLC4A5, SLC66A1, SLC7A9, SLCO1A2, SLITRK5, SMCO2, SMG5, SMG7, SMG9, SMIM11, SMOX, SMTNL2, SNAI2, SNAP25, SNN, SNTG2, SNX11, SNX24, SOCS6, SON, SORL1, SOX4, SPDYE3, SPI1, SPIN3, SPINK13, SPRED1, SPRN, SPRY1, SRA1, SRD5A3, SREK1IP1, SRFBP1, SRPX2, SSTR2, SSUH2, ST3GAL3, ST3GAL4, ST7L, STAC3, STARD9, STAT2, STC1, STEAP2, STK11, STK16, STK33, STK39, STN1, STOM, STOML1, STOX1, STRA6, STX1A, STYK1, SULT1A1, SUPT20H, SUSD4, SVIP, SWI5, SYNE1, SYTL3, SZT2, TAF9B, TAL2, TANGO2, TAS2R5, TASP1, TBC1D32, TBC1D8B, TBX19, TBX2, TBX6, TCEA3, TCEANC, TCFL5, TCHH, TCTA, TDRD5, TECPR1, TECTA, TEKT5, TESK2, TEX14, TGM2, THBS3, THEM6, THSD1, THUMPD2, TIGD7, TINAGL1, TJP3, TM2D2, TM7SF2, TMBIM1, TMC5, TMC7, TMEM101, TMEM106B, TMEM116, TMEM143, TMEM163, TMEM167B, TMEM168, TMEM18, TMEM205, TMEM222, TMEM234, TMEM242, TMEM253, TMEM260, TMEM63C, TMEM79, TMIE, TMTC3, TNFRSF9, TOE1, TOGARAM1, TOM1, TOP3A, TPCN2, TPD52L1, TPRG1, TRAPPC14, TRAPPC2L, TRAPPC6A, TRIM4, TRIM5, TRIM50, TRIM74, TRIT1, TRMT10B, TRMT61A, TRMU, TRPM4, TRPV1, TSC22D3, TSNAXIP1, TSPAN3, TSPAN7, TSPOAP1, TTC19, TTC23, TTC31, TTLL5, TTLL6, TTLL7, TUBA1A, TXNIP, TXNL4B, TXNRD2, TYMP, TYW5, U2AF1L4, UBXN10, UBXN6, UCK1, UCP3, UGGT2, UGT8, UIMC1, ULK4, UNC5CL, UPF1, UPP1, UQCR11, URM1, USH1C, USP21, USP25, USP35, USP37, USP38, USP40, USP49, VASH2, VAV1, VCPKMT, VEGFD, VGF, VGLL4, VIT, VPS13B, VPS36, VPS8, VWCE, VWDE, WASHC1, WDR27, WDR73, WHAMM, WIPF1, WIPF3, WNK4, WNT7B, XPA, XYLT2, YEATS2, YES1, YIPF1, YPEL4, ZBTB10, ZBTB44, ZC3H12B, ZC3HAV1, ZCCHC14, ZCCHC24, ZCWPW1, ZDHHC24, ZDHHC3, ZFAND2A, ZFHX2, ZFYVE19, ZFYVE21, ZFYVE26, ZFYVE27, ZKSCAN3, ZMYND10, ZNF155, ZNF16, ZNF177, ZNF19, ZNF213, ZNF219, ZNF22, ZNF223, ZNF226, ZNF25, ZNF333, ZNF335, ZNF346, ZNF358, ZNF383, ZNF408, ZNF44, ZNF45, ZNF473, ZNF474, ZNF589, ZNF618, ZNF641, ZNF652, ZNF75A, ZNF76, ZNF765, ZNF875, ZNG1F, ZNHIT1, ZSCAN12, ZSCAN20, ZSCAN32, ZZEF1

Column: supp_gkt585_nar-00881-a-2013-File010.xlsx-Human_data-EnsEMBL_2
Caption: Supplementary Data
Genes (1206): ABCA5, ABCC10, ABCC11, ABCC2, ABCD4, ABCG1, ABHD11, ABHD4, ABTB1, ACACB, ACADSB, ACOT8, ACSL6, ACTG2, ACTMAP, ACTR1A, ACVR1C, ADAM10, ADAM32, ADAMTS15, ADAMTS16, ADAMTS20, ADAMTSL4, ADAP2, ADGRE2, ADHFE1, ADPRHL1, ADPRM, ADPRS, ADRA1B, AGO4, AHR, AIFM2, ALAD, ALDH3B1, ALDH5A1, ALG12, ALKBH3, ALPK1, ALPK3, ALS2, ALS2CL, AMD1, AMER1, ANKMY1, ANKRD1, ANKRD13D, ANKRD36B, ANKS3, ANTXR2, ANXA4, AOC2, AOC3, AOX1, AP5Z1, APBB2, APH1B, APOL2, ARFGAP2, ARFIP2, ARFRP1, ARHGAP22, ARHGAP35, ARHGDIG, ARHGEF28, ARID4B, ARID5B, ARL1, ARL16, ARL4C, ARMH3, ARPP19, ARRDC2, ART5, ASB8, ASB9, ASIC3, ASNS, ASPHD2, ASPNAT, ATF3, ATF4, ATG10, ATG4B, ATOSA, ATP1B2, ATP6V0A2, ATP6V0A4, ATP7B, ATP8B4, ATPAF1, AXIN2, B3GNT4, B3GNT5, B4GALT5, B4GAT1, BAG4, BANK1, BATF3, BBOF1, BBS4, BCAN, BCL2L13, BEGAIN, BEND4, BET1L, BIK, BMP1, BMP7, BRAP, BRD9, BRF2, BTN3A1, BTN3A2, BTN3A3, C12orf75, C19orf12, C19orf25, C1S, C1orf162, C1orf50, C1orf54, C20orf96, C2CD3, C3orf62, C4orf46, C6orf120, CA13, CA3, CACNA2D2, CACNA2D3, CACNB1, CACNB4, CACTIN, CALHM2, CALML4, CAMTA1, CAMTA2, CAP2, CAPN3, CARD8, CARS1, CBFB, CBX2, CCDC137, CCDC142, CCDC146, CCDC18, CCDC191, CCDC3, CCDC34, CCDC40, CCDC57, CCDC81, CCDC92, CCL20, CCL25, CCN3, CCNA1, CCNB1IP1, CCNJL, CCSAP, CDA, CDADC1, CDCA2, CDCP1, CDH8, CDHR3, CDK5R1, CDKN2AIP, CDNF, CDS1, CEACAM19, CELF4, CELSR2, CEMP1, CENATAC, CENPS-CORT, CEP162, CEP192, CEP63, CEP89, CERK, CERS4, CES2, CFAP119, CFAP57, CHID1, CHM, CHRNA3, CHRNA7, CHRNB4, CITED2, CLBA1, CLCA2, CLDN15, CLDN3, CLDN7, CLGN, CLSTN3, CLTCL1, CMKLR2, CMTM4, CMTR1, CNOT4, CNTN1, CNTNAP1, CNTROB, COCH, COL25A1, COL5A1, COL8A2, COLQ, COMMD10, COQ4, COQ8B, CORO2B, CORO6, COX19, CPLANE1, CPNE3, CPOX, CRCP, CRIM1, CRISPLD2, CROT, CRYBB2, CSAD, CT55, CTC1, CTRL, CTSK, CUL7, CUTC, CUZD1, CXCL14, CYB561, CYB5A, CYB5R1, CYFIP2, CYRIA, CYTH3, D2HGDH, DACT3, DAGLB, DBF4B, DCAF4L1, DCAKD, DCLRE1C, DCP2, DCUN1D1, DCUN1D2, DDAH1, DDIT3, DDIT4L, DDN, DDR2, DDX49, DDX60L, DEDD2, DEF6, DENND5A, DEPDC5, DES, DESI2, DHDDS, DIDO1, DIO2, DIRAS1, DISP1, DIXDC1, DLG2, DLL1, DLX4, DLX6, DNAH1, DNAH11, DNAH14, DNAH5, DNAJB2, DNAJC12, DNASE1, DNHD1, DOC2A, DOCK7, DOK3, DPH7, DPM2, DRC3, DRC4, DRC9, DRG2, DRICH1, DRP2, DST, DTNB, DUSP15, DYNC1I1, DYRK2, DYRK3, EFCAB6, EFHC1, EFHD1, EGF, EIF2B5, EIF3J, EIF4A2, ELMOD1, ELMOD3, ELOVL3, EMC9, EMID1, EMILIN1, EML6, EMX1, ENO3, ENTPD2, EPB41L1, EPB41L4B, EPCAM, EPGN, ERAP2, ERBB3, ERMAP, ERMARD, ERO1A, ERRFI1, ESAM, ESPN, ESR1, ETV4, ETV5, EVC, EXOC5, F2R, F2RL1, FAABTP, FAM131C, FAM149B1, FAM151B, FAM167A, FAM227A, FAM234B, FAM3C, FANK1, FAP, FAS, FAT4, FBF1, FBLIM1, FBN1, FBXL2, FBXL5, FBXO3, FBXO33, FBXO4, FBXO44, FBXW10, FBXW5, FBXW9, FCGRT, FDXR, FGFR1OP2, FHIP2A, FHIP2B, FKBP1B, FKTN, FLACC1, FNDC3A, FNDC8, FOLR1, FOSB, FOXO1, FOXP1, FRA10AC1, FYRD1, FZD4, FZD5, FZD7, FZD9, GABARAPL1, GADD45A, GADD45B, GALK2, GALNT7, GARIN5A, GARNL3, GAS7, GATA6, GATD1, GATD3, GATM, GBA2, GBP1, GCH1, GCNT3, GDA, GFOD1, GIPR, GJB2, GLB1L3, GLCE, GLIPR1, GLIS3, GMPR, GNAZ, GNB3, GNB5, GNG12, GNG4, GNPTG, GORASP1, GOSR2, GPAT2, GPATCH3, GPCPD1, GPD1L, GPR135, GPR137B, GPR160, GPR3, GPR63, GPRC5D, GPT2, GRIK2, GSKIP, GUF1, H2AC6, H2AJ, H2BC15, H4C8, HAPLN3, HAS2, HAUS2, HBA1, HCLS1, HDAC11, HDAC4, HEBP2, HEG1, HESX1, HEYL, HM13, HMGA2, HMGCL, HMGCR, HMGCS1, HOXA13, HOXA2, HOXA3, HOXC4, HPD, HPS4, HRH1, HS3ST3B1, HSBP1, HSF4, HSPB8, HTRA1, IBA57, IDNK, IFIT2, IFRD1, IGFBP1, IGIP, IGLL1, IGLL5, IGSF8, IKBKB, IL10RA, IL11, IL15, IL18BP, IL20RB, IL2RG, IL32, IL6, IL6R, IL7R, INA, ING4, INO80, INPP5K, INSL4, INTS2, IP6K2, IQCB1, IQCH, IQSEC1, IRF3, IRF9, IRGQ, IRS1, IRS2, ISG20, ISM2, ITFG2, ITGA2, ITGA2B, ITGB8, ITGBL1, ITPRIPL2, JAKMIP1, JCAD, JMJD4, JPH3, JUN, KANK3, KANSL2, KANSL3, KATNAL2, KAZALD1, KAZN, KBTBD11, KBTBD6, KCNC3, KCNH2, KCNJ11, KCNK16, KCNMB3, KCNN4, KCNS3, KCTD5, KCTD7, KDM8, KDSR, KIAA0319, KIAA0319L, KIAA1614, KIF27, KIF9, KIFAP3, KLHL18, KLHL3, KLHL5, KLK14, KLK2, KLRG2, KPNA3, KRABD4, KRAS, KRT4, KYAT1, L3HYPDH, LAMC2, LARP1B, LARP6, LAT, LCAT, LCN2, LCP1, LDAF1, LDHAL6B, LEMD2, LEPR, LETMD1, LGALS9, LGI3, LHX9, LIAS, LINGO1, LIPH, LMTK1, LNP1, LNPK, LPAR1, LPCAT1, LPIN1, LPXN, LRGUK, LRIG1, LRRC20, LRRC26, LRRC27, LRRC3, LRRC37B, LRRC58, LRRC61, LSMEM1, LTBP1, LTBP3, LTO1, LURAP1L, LYSMD2, LZTR1, MACROD2, MAGEB6, MAN1A2, MANBAL, MANSC1, MAOB, MAP3K1, MAP3K14, MAP3K20, MAP3K7CL, MAP4, MAP4K1, MAP6D1, MARCHF9, MARVELD3, MAST4, MATN3, MAU2, MBNL1, MCEE, MCOLN3, MDGA1, MECR, MED15, MEGF8, MELTF, MESD, METTL22, MEX3C, MFAP3L, MGARP, MGAT5B, MGP, MIER3, MINAR1, MINDY3, MLH3, MLLT11, MLST8, MLX, MMD, MMP11, MN1, MNX1, MOK, MORN1, MORN4, MPPE1, MRFAP1L2, MROH7, MRPS25, MSI2, MSL1, MT1F, MTERF4, MTMR11, MTRFR, MTSS1, MUC20, MVB12B, MVD, MVP, MX1, MXRA8, MYH3, MYNN, MYOCD, MYSM1, MYT1, NAB1, NAGPA, NAPB, NAT9, NBN, NBPF1, NBPF6, NCF2, NCOA7, NDFIP1, NDUFAF7, NECAB3, NEK10, NEK11, NEK8, NEO1, NEURL2, NEXN, NFASC, NFATC2, NFKBIB, NFKBIE, NFKBIZ, NFX1, NGRN, NHLRC3, NINL, NIPAL1, NKX2-2, NKX2-5, NLE1, NLGN3, NLRP1, NME6, NMNAT3, NOD1, NOL3, NOTUM, NPIPA5, NPIPB11, NPIPB4, NPIPB6, NPIPB9, NPPA, NPY4R, NQO1, NR1I3, NR3C1, NSG1, NT5C, NT5C1A, NT5E, NTPCR, NUDT13, NUP210, OARD1, OAZ3, ODF2L, OGFOD3, ONECUT1, OPRL1, OSBPL2, OSBPL8, OSGIN1, OSMR, OVGP1, OXNAD1, P2RX4, P2RX6, P2RY14, P3H1, P4HA3, PABIR3, PAFAH2, PANK1, PANK2, PANK4, PAQR6, PAQR7, PAQR9, PARD6G, PARL, PARP1, PARP6, PAX2, PBX4, PBXIP1, PCK1, PCMT1, PCNX2, PCSK7, PCYOX1L, PDE4C, PDE4DIP, PDE6G, PDE9A, PDGFB, PDGFC, PDRG1, PEX16, PEX7, PGAP4, PGBD5, PGF, PHEX, PHLDA1, PHTF1, PHYKPL, PID1, PIK3AP1, PIK3IP1, PILRA, PILRB, PITPNM1, PIWIL4, PLA2G15, PLA2G4C, PLA2G6, PLA2R1, PLD6, PLEKHA3, PLEKHA7, PLEKHJ1, PLEKHM1, PLEKHM2, PLIN1, PLPP3, PLS1, PMEPA1, PMM1, PMS2, PNMA2, PODXL2, POFUT2, POLR1D, POSTN, POU6F1, PPAT, PPCDC, PPFIA3, PPFIBP1, PPIE, PPP1R12B, PPP1R14C, PPP1R1A, PPP1R26, PPP1R3B, PPP1R3F, PPP1R9A, PPP2R2B, PPP2R5C, PPP5C, PPP6R2, PPTC7, PRDM1, PRDM16, PRELID2, PRH2, PRICKLE1, PRKAB1, PRKAB2, PRKCG, PRKG2, PROZ, PRR36, PRR7, PSCA, PSG1, PSG11, PSG2, PSG3, PSG4, PSG6, PSG7, PSG9, PSMC3IP, PSTPIP2, PTAFR, PTCD2, PTGER2, PTGER3, PTGES3L-AARSD1, PTGS1, PTK2B, PTK6, PTN, PTPRE, PTRH2, PYY, R3HCC1L, R3HDM1, RAB11A, RAB11FIP4, RAB24, RAB25, RAB31, RAB40B, RAB8B, RABEP2, RABL2B, RAD51D, RAI1, RANBP17, RARB, RASGRP3, RASSF1, RASSF8, RBMS1, RBMS3, RBP2, RBPMS, RCBTB2, RCN2, RECK, REEP5, REPS2, RFX2, RHBDD2, RHBDD3, RHBDL2, RHBDL3, RHCE, RHD, RIMS3, RIOK3, RMND1, RMND5A, RNASEH2B, RNASEL, RNF111, RNF112, RNF121, RNF123, RNF128, RNF207, RNF208, ROGDI, ROM1, RPGRIP1L, RPL3, RPS6KA2, RPS6KB2, RSPH4A, RTL5, RTN1, RTN4R, RUFY4, RUNX1, RWDD1, RWDD2B, RYR1, S100A13, S100A5, S1PR1, SACS, SALL2, SAMTOR, SAP30BP, SAXO6, SCMH1, SCML2, SCP2, SCYL3, SEMA3B, SEMA4D, SERHL2, SERPINE2, SERPINI1, SETD4, SETDB2, SFXN5, SGPP2, SGSH, SH3TC1, SH3YL1, SHARPIN, SHE, SHFL, SHPK, SIAH2, SIDT1, SINHCAF, SIRT1, SIRT7, SKAP2, SLC11A2, SLC12A4, SLC16A9, SLC19A2, SLC1A4, SLC22A1, SLC22A15, SLC25A18, SLC25A41, SLC29A2, SLC30A3, SLC35A2, SLC35B3, SLC39A13, SLC45A3, SLC4A5, SLC66A1, SLC7A9, SLCO1A2, SLITRK5, SMCO2, SMG5, SMG7, SMG9, SMIM11, SMOX, SMTNL2, SNAI2, SNAP25, SNN, SNTG2, SNX11, SNX24, SOCS6, SON, SORL1, SOX4, SPDYE21, SPDYE3, SPI1, SPIN3, SPINK13, SPRED1, SPRN, SPRY1, SRA1, SRD5A3, SREK1IP1, SRFBP1, SRPX2, SSTR2, SSUH2, ST3GAL3, ST3GAL4, ST7L, STAC3, STARD9, STAT2, STC1, STEAP2, STK11, STK16, STK33, STK39, STMP1, STN1, STOM, STOML1, STOX1, STRA6, STX1A, STYK1, SULT1A1, SUPT20H, SUSD4, SVIP, SWI5, SYNE1, SYTL3, SZT2, TAF9B, TAL2, TANGO2, TAS2R5, TASP1, TBC1D32, TBC1D8B, TBX19, TBX2, TBX6, TCEA3, TCEANC, TCFL5, TCHH, TCTA, TDRD5, TECPR1, TECTA, TEKT5, TESK2, TEX14, TGM2, THBS3, THEM6, THSD1, THUMPD2, TIGD7, TINAGL1, TJP3, TM2D2, TM7SF2, TMBIM1, TMC5, TMC7, TMEM101, TMEM106B, TMEM116, TMEM143, TMEM163, TMEM167B, TMEM168, TMEM18, TMEM205, TMEM222, TMEM234, TMEM242, TMEM253, TMEM260, TMEM63C, TMEM79, TMIE, TMTC3, TNFRSF9, TOE1, TOGARAM1, TOM1, TOP3A, TPCN2, TPD52L1, TPRG1, TRAPPC14, TRAPPC2L, TRAPPC6A, TRIM4, TRIM5, TRIM50, TRIM74, TRIT1, TRMT10B, TRMT61A, TRMU, TRPM4, TRPV1, TSC22D3, TSNAXIP1, TSPAN3, TSPAN7, TSPOAP1, TTC19, TTC23, TTC31, TTLL5, TTLL6, TTLL7, TUBA1A, TXNL4B, TXNRD2, TYMP, TYW5, U2AF1L4, UBXN10, UBXN6, UCK1, UCP3, UGGT2, UGT8, UIMC1, ULK4, UNC5CL, UPF1, UPP1, UQCR11, URM1, USH1C, USP21, USP25, USP35, USP37, USP38, USP40, USP49, VASH2, VAV1, VCPKMT, VEGFD, VGF, VGLL4, VIT, VPS13B, VPS36, VPS8, VWCE, VWDE, WASHC1, WDR27, WDR73, WHAMM, WIPF1, WIPF3, WNK4, WNT7B, XPA, XYLT2, YEATS2, YES1, YIPF1, YPEL4, ZBTB10, ZBTB44, ZC3H12B, ZC3HAV1, ZCCHC14, ZCCHC24, ZCWPW1, ZDHHC24, ZDHHC3, ZFAND2A, ZFHX2, ZFYVE19, ZFYVE21, ZFYVE26, ZFYVE27, ZKSCAN3, ZMYND10, ZNF155, ZNF16, ZNF177, ZNF19, ZNF213, ZNF219, ZNF22, ZNF223, ZNF226, ZNF25, ZNF333, ZNF335, ZNF346, ZNF358, ZNF383, ZNF408, ZNF44, ZNF45, ZNF473, ZNF474, ZNF589, ZNF618, ZNF641, ZNF652, ZNF75A, ZNF76, ZNF765, ZNF875, ZNHIT1, ZSCAN12, ZSCAN20, ZSCAN32, ZZEF1

Column: supp_gkt585_nar-00881-a-2013-File011.xlsx-human-Unnamed_0
Caption: Supplementary Data
Genes (23): A2M, ACSL5, ADAMTS15, ADGRF4, ALDH3B1, BMP2, CCL20, CPEB4, CTF1, EGF, FOXP2, GCNT3, IL6R, INHBA, ITGB6, MGP, PBXIP1, SH3TC1, SNAP25, TMC7, TMEM143, TNS4, ZDHHC11

Column: supp_gkt585_nar-00881-a-2013-File011.xlsx-human-Unnamed_1
Caption: Supplementary Data
Genes (22): A2M, ACSL5, ADAMTS15, ADGRF4, ALDH3B1, BMP2, CCL20, CPEB4, EGF, FOXP2, GCNT3, IL6R, INHBA, ITGB6, MGP, PBXIP1, SH3TC1, SNAP25, TMC7, TMEM143, TNS4, ZDHHC11

Column: supp_gkt585_nar-00881-a-2013-File014.xlsx-Human_assays-Roche_Real_Time_ready_assays
Caption: Supplementary Data
Genes (33): A2M, ACSL5, ADAMTS15, ADGRF4, ALDH3B1, BMP2, CCL20, CPEB4, CTF1, DHX34, EGF, FOXP2, GCNT3, IL6R, INHBA, ITGB6, MGP, NBAS, PBXIP1, SH3TC1, SMG1, SMG5, SMG6, SMG7, SNAP25, TMC7, TMEM143, TNS4, UPF1, UPF2, UPF3A, UPF3B, ZDHHC11
